Source: Rummagene, which extracts columns of genes from supplementary tables. Genes are given as human symbols even where the study used another organism, and not in the table's order.

Genes (14): NRAS, NOTCH1, PIK3CA, JAK1, DNM2, STAT5B, RPL10, PHF6, PIK3R1, PTEN, FBXW7, JAK3, IL7R, BCL11B
Column: BNEO_NEO-2024-000230-mmc1.pdf-1-Genes

Paper: PMC12182835
